Paper: PMC7277435
Source: Rummagene, which extracts columns of genes from supplementary tables. Genes are given as human symbols even where the study used another organism, and not in the table's order.

Column: biomolecules-10-00684.nxml--Gene
Caption: all the components needed to perform cDNA amplification. The primers used are listed in **Table 1**  List of amplification primersNCAMReverseCORINPROM1PTGS1ALPLACTA2RPL22
Genes (7): NCAM1, ALPL, ACTA2, PROM1, PTGS1, CORIN, RPL22
